Paper: PMC12551590
Source: Rummagene, which extracts columns of genes from supplementary tables. Genes are given as human symbols even where the study used another organism, and not in the table's order.

Column: CAM4-14-e71018.nxml-TABLE_2-of_cases_affected_by_age_range
Genes (8): APC, KRAS, MUC16, OBSCN, PIK3CA, SYNE1, TP53, TTN

Column: CAM4-14-e71018.nxml-TABLE_3-of_affected_cases_by_age_range
Genes (10): ATM, FOXA1, HECTD4, KMT2D, LRP1B, MUC16, SPOP, SYNE1, TNN, TP53
